Source: Rummagene, which extracts columns of genes from supplementary tables. Genes are given as human symbols even where the study used another organism, and not in the table's order.

Genes (1079): AAMP, AARS1, ABCE1, ABHD10, ACAA1, ACADVL, ACAP2, ACAT1, ACAT2, ACBD3, ACIN1, ACLY, ACO1, ACO2, ACOT7, ACOT9, ACP1, ACP2, ACSL3, ACSL4, ACTB, ACTG1, ACTN1, ACTN4, ACTR10, ACTR2, ACTR3, ADAM9, ADD1, ADH5, ADK, ADPGK, ADPRS, ADRM1, ADSL, ADSS2, AFG3L2, AGFG1, AGPS, AHCY, AHNAK, AHSA1, AIFM1, AIMP1, AIMP2, AK2, AKAP12, AKR1A1, AKR1B1, AKT1S1, ALCAM, ALDH18A1, ALDH1A3, ALDH7A1, ALDH9A1, ALDOA, ANKFY1, ANKRD28, ANP32B, ANTXR1, ANXA1, ANXA11, ANXA2, ANXA4, ANXA6, ANXA7, AP1B1, AP1G1, AP2A1, AP2A2, AP2M1, AP3D1, AP3M1, APEH, APEX1, APMAP, APRT, ARCN1, ARF4, ARF6, ARFGAP1, ARHGAP1, ARHGAP18, ARHGAP35, ARL1, ARL3, ARL6IP1, ARPC1A, ARPC1B, ARPC2, ARPC3, ARPC5, ASPH, ATG4B, ATIC, ATL3, ATOX1, ATP1B3, ATP2A2, ATP2B4, ATP5F1C, ATP5MF, ATP5PD, ATP6V0A1, ATP6V1A, ATP6V1B2, ATXN2, BAG2, BAG3, BANF1, BCAT1, BCLAF1, BEX1, BLVRA, BOLA2, BPNT1, BSG, BZW1, BZW2, C12orf57, C1QBP, CACNA2D1, CACYBP, CALR, CAMK2D, CAND1, CANX, CAP1, CAPN1, CAPN2, CAPNS1, CAPRIN1, CAPZA1, CAPZA2, CAPZB, CARS1, CASP4, CAST, CAT, CBFB, CBR1, CBX1, CCN1, CCN2, CCND1, CCT2, CCT3, CCT4, CCT5, CCT6A, CCT7, CCT8, CD151, CD276, CD44, CD55, CD59, CD9, CD99L2, CDC123, CDC37, CDC42, CDK4, CDK5RAP3, CFL1, CFL2, CHCHD2, CHLSN, CHMP5, CHORDC1, CKAP4, CLIC1, CLIC4, CLTA, CLTB, CLTC, CNBP, CNN2, CNN3, CNOT12, CNP, CNPY2, COL4A2, COLGALT1, COMMD6, COMT, COPA, COPB1, COPB2, COPE, COPG1, COPG2, COPS3, COPS5, CORO1B, CORO1C, COTL1, COX20, COX6B1, COXFA4, CPNE1, CPNE3, CPOX, CPSF6, CRELD2, CRIP2, CRKL, CRTAP, CRYZ, CS, CSDE1, CSE1L, CSK, CSRP1, CSRP2, CSTB, CSTF2, CTBP1, CTDP1, CTNNA1, CTNNB1, CTNND1, CTPS1, CTSA, CTSB, CTSC, CTSD, CTTN, CYC1, CYFIP1, DARS1, DAZAP1, DBN1, DBNL, DCBLD2, DCTN1, DCTN4, DCTN6, DDB1, DDOST, DDX1, DDX17, DDX39B, DDX42, DDX5, DDX6, DENR, DFFA, DHCR7, DHX9, DKC1, DLAT, DLD, DNAAF5, DNAJA1, DNAJC10, DNAJC2, DNM1L, DNMBP, DPAGT1, DPYSL2, DPYSL3, DSG2, DST, DSTN, DTYMK, DUSP3, DYNC1H1, DYNC1LI1, DYNC1LI2, DYNLL1, ECI2, EDC4, EDIL3, EEA1, EEF1B2, EEF1G, EEF2, EFEMP1, EFHD2, EFTUD2, EIF2A, EIF2S1, EIF2S2, EIF3A, EIF3B, EIF3D, EIF3F, EIF3G, EIF3H, EIF3I, EIF3J, EIF3K, EIF3M, EIF4A1, EIF4E, EIF4EBP1, EIF4G1, EIF4H, EIF5, EIF5B, EIF6, ELOB, ELOC, ELOVL1, ELOVL5, EMC8, ENO1, ENO2, EPHA2, EPRS1, ERGIC3, ERO1A, ERP44, ESD, ESYT1, ETF1, ETFA, ETFB, ETHE1, EWSR1, EZR, F3, FABP5, FAH, FAHD1, FAM120A, FAM3C, FAM91A1, FARSA, FARSB, FASN, FBLIM1, FBN1, FDFT1, FDPS, FDXR, FERMT2, FGF2, FHL2, FHL3, FKBP10, FKBP1A, FKBP2, FKBP3, FKBP4, FKBP8, FLII, FLNA, FLNB, FLNC, FN1, FNDC3A, FNDC3B, FSCN1, FTH1, FUBP3, FXR1, G3BP2, G6PD, GALNT10, GALNT2, GALNT7, GAMT, GANAB, GAPDH, GAPVD1, GART, GBA1, GBE1, GCLM, GCN1, GCSH, GDI1, GDI2, GFPT1, GFUS, GIT2, GLG1, GLO1, GLOD4, GLRX, GLRX3, GLS, GLUD1, GMFB, GMPPB, GMPS, GNAI2, GNB1, GNB2, GNG12, GNL1, GNPDA1, GNPNAT1, GOLGA3, GORASP2, GOT2, GPHN, GPI, GPRC5A, GPS1, GPX1, GPX4, GPX8, GRB2, GRWD1, GSKIP, GSPT1, GSR, GSS, GSTM3, GSTO1, GSTP1, GTF2I, HACL2, HARS1, HCCS, HDGF, HDLBP, HECTD1, HERC4, HEXB, HGS, HINT1, HK1, HK2, HMGCL, HMGCS1, HMOX2, HNRNPA0, HNRNPA1, HNRNPA2B1, HNRNPA3, HNRNPD, HNRNPDL, HNRNPF, HNRNPH1, HNRNPH2, HNRNPK, HNRNPM, HNRNPR, HNRNPU, HNRNPUL1, HPCAL1, HSD17B10, HSD17B4, HSDL2, HSP90AA1, HSP90AB1, HSP90B1, HSPA4, HSPA8, HSPBP1, HSPD1, HSPH1, HUWE1, HYOU1, IAH1, IARS1, IARS2, IDH1, IDH2, IDH3A, IFIT3, IFT27, IGF2R, ILF3, ILK, IMMT, IMPA1, IMPDH2, INF2, IPO4, IPO5, IPO7, IQGAP1, IRF2BPL, IRF3, IRGQ, IST1, ITGA2, ITGA3, ITGAV, ITGB1, ITGB5, ITPA, JUP, KARS1, KCMF1, KHSRP, KIAA2013, KIF5B, KPNA1, KPNA4, KPNA6, KPNB1, L3HYPDH, LAMB1, LAMC1, LAMP1, LAMP2, LAMTOR5, LANCL1, LAP3, LARS1, LASP1, LDHB, LGALS1, LIMCH1, LIN7C, LMAN1, LMAN2, LMF2, LMNA, LMNB1, LMNB2, LMO7, LPCAT1, LPCAT2, LPP, LRP1, LRPPRC, LRRC47, LRRC59, LSM12, LTA4H, LYPLA2, M6PR, MACF1, MACROH2A1, MANF, MAP1B, MAP2K1, MAP4, MAP7D1, MAPK14, MAPRE1, MAT2B, MDH1, MDH2, MEMO1, MESD, METAP1, METAP2, MGST1, MGST3, MIF, MINPP1, MMP14, MMS19, MOGS, MPZL1, MRPL10, MRPL44, MRPL47, MRPL53, MTHFD1, MTX1, MTX2, MVP, MYH10, MYH9, MYL6, MYL9, MYLK, MYO18A, MYO1C, MYO6, MYOF, NAA15, NAA20, NAA25, NAMPT, NANS, NAP1L1, NAP1L4, NAPA, NARS1, NAXE, NCBP1, NCS1, NDUFA10, NDUFA8, NDUFAB1, NDUFS1, NDUFS2, NDUFS5, NDUFS6, NDUFS8, NDUFV1, NDUFV2, NECAP1, NECAP2, NEK7, NEK9, NFKB2, NFKBIB, NHP2, NIBAN2, NIFK, NIT2, NMD3, NNT, NOC2L, NONO, NOP56, NOP58, NOTCH2, NPC1, NPC2, NPM1, NPM3, NRBP1, NRDC, NRP1, NSDHL, NSF, NSUN2, NT5C2, NT5DC3, NT5E, NTMT1, NUBP2, NUDCD2, NUDT5, NUMA1, NUP205, NUP37, NUP93, NUTF2, OAT, OCIAD2, OGA, OGDH, OLA1, OSTC, OTUB1, OXCT1, P3H1, P3H3, P3H4, P4HA1, P4HB, PA2G4, PAICS, PAIP1, PAK2, PALLD, PALM2AKAP2, PAPSS1, PAPSS2, PARK7, PARP4, PBDC1, PCBP1, PCMT1, PCNA, PCYOX1, PDCD11, PDCD6IP, PDCL3, PDE12, PDLIM1, PDLIM4, PDLIM5, PDLIM7, PEBP1, PELO, PELP1, PEPD, PFAS, PFKL, PFKP, PFN1, PFN2, PGAM1, PGD, PGK1, PGLS, PGM1, PGM3, PHB1, PHGDH, PIN1, PIP4K2C, PITRM1, PKM, PLAT, PLCB3, PLEC, PLEKHF2, PLOD1, PLPBP, PLS3, PML, PMM2, PMPCA, PMPCB, PNMA2, PNP, POFUT1, POLR2H, PPA1, PPA2, PPFIBP1, PPIA, PPIB, PPIF, PPIL1, PPIL3, PPP1CB, PPP1R18, PPP1R7, PPP2CA, PPP2R1A, PPT1, PRCP, PRDX1, PRDX2, PRDX3, PRDX4, PRDX5, PRDX6, PREP, PREPL, PRKAR1A, PRKCSH, PRKDC, PRMT1, PRMT5, PRNP, PRPS1, PSAP, PSAT1, PSMA1, PSMA2, PSMA4, PSMA5, PSMA6, PSMA7, PSMB1, PSMB2, PSMB3, PSMB5, PSMB6, PSMC1, PSMC2, PSMC3, PSMC4, PSMC5, PSMC6, PSMD1, PSMD11, PSMD12, PSMD13, PSMD2, PSMD4, PSMD6, PSMD8, PSMD9, PSME1, PSME2, PSME3, PSMF1, PTBP1, PTGES3, PTPN1, PTPN11, PTTG1IP, PXDN, PXN, PYCR1, PYCR3, PYGB, QTRT1, RAB14, RAB18, RAB32, RAB34, RAB35, RAB3B, RAB7A, RAC1, RACK1, RAI14, RANBP1, RANGAP1, RAP1B, RAP2B, RAPH1, RARS1, RBBP4, RBBP7, RBM17, RBM42, RBX1, RCC1, RECQL, REEP5, RHOA, RHOC, RHOG, RHOT2, RIC8A, RNF181, RNH1, RNPEP, ROMO1, RPA2, RPL10, RPL11, RPL12, RPL13A, RPL14, RPL18, RPL18A, RPL22, RPL23, RPL24, RPL27A, RPL28, RPL3, RPL30, RPL32, RPL34, RPL35A, RPL36, RPL4, RPL5, RPL7, RPL7A, RPL8, RPL9, RPN1, RPN2, RPS11, RPS12, RPS15A, RPS17, RPS2, RPS20, RPS21, RPS23, RPS27A, RPS29, RPS3, RPS3A, RPS4X, RPS5, RPS6, RPS8, RPSA, RRAS, RRAS2, RRBP1, RRS1, RTCB, RTN4, RTRAF, RUVBL1, RUVBL2, S100A16, SAP18, SAR1A, SBDS, SCARB2, SCCPDH, SCRN1, SCYL1, SDF2L1, SDHA, SDHB, SEC13, SEC14L2, SEC16A, SEC23A, SEC24A, SEC24D, SEC31A, SEC61A1, SEC62, SEC63, SEPHS1, SEPTIN7, SERBP1, SERPINB2, SERPINB6, SERPINB8, SF3A1, SF3B1, SF3B3, SFPQ, SFRP1, SGTA, SH3GL1, SH3GLB2, SHMT2, SKP1, SLC25A1, SLC25A22, SLC25A24, SLC25A3, SLC25A5, SLC30A7, SLC3A2, SLK, SMAD2, SMS, SND1, SNRPD2, SNRPD3, SNRPF, SNU13, SNX12, SOD1, SORD, SPAG9, SPARC, SPART, SPCS2, SPTAN1, SPTBN1, SPTLC1, SQOR, SQSTM1, SRI, SRP54, SRP68, SRP72, SRP9, SRPRA, SRPRB, SRRT, SRSF1, SRSF7, SRSF9, SSB, SSRP1, STAMBP, STAT3, STAU1, STC2, STIP1, STK39, STRAP, STUB1, STX12, STX7, SUCLA2, SUCLG1, SUCLG2, SUGT1, SUPT16H, SURF4, SVIL, SWAP70, SYNCRIP, TAGLN, TAGLN2, TALDO1, TARDBP, TARS1, TATDN1, TBC1D13, TBC1D15, TBC1D2, TBCA, TBCB, TBL2, TCP1, TES, TEX264, TFRC, TGFB1I1, TGM2, THBS1, THOP1, THY1, TIMM10, TIMM50, TIPRL, TKT, TLN1, TM9SF2, TM9SF3, TMED2, TMEM33, TMOD3, TMPO, TNPO1, TNS3, TOMM34, TOMM70, TOP1, TOR1AIP1, TPI1, TPM4, TPP2, TPT1, TRAP1, TRIM25, TRIP6, TSNAX, TUBA1C, TUFM, TWF2, TXN, TXNDC17, TXNDC5, TXNDC9, TXNRD1, U2AF2, UAP1, UBA1, UBA3, UBA52, UBAP2L, UBE2L3, UBE2M, UBE2N, UBE2O, UBE2Z, UBE4B, UBL5, UBR4, UCHL1, UFD1, UFL1, UGDH, UGGT1, UGP2, UPF1, UQCRC1, UQCRC2, UQCRH, UROD, UROS, USP14, USP15, USP5, VAPA, VAPB, VARS1, VASP, VAT1, VBP1, VCAN, VCL, VCP, VDAC1, VDAC2, VDAC3, VIM, VKORC1, VPS13C, VPS26C, VPS29, VPS35, VPS4A, VPS4B, VTA1, WARS1, WASF2, WDR1, WDR77, XPNPEP1, XPO1, XRCC6, XRN2, YARS1, YWHAE, YWHAH, YWHAQ, YWHAZ, ZC3HAV1, ZRANB2, ZW10, ZYX
Column: mmc1.xlsx-protein-Gene_name
Caption: Supplementary Table 2Statistical analysis of the difference in cysteine oxidation status between senescent and proliferating cells based on their biological annotation (GOBP, GOCC, GOMF, Corum, KEGG)

Genes (2272): A1BG, A2M, AAGAB, AAMDC, AARS1, AASDHPPT, ABHD10, ABHD14A, ABHD14B, ABHD15, ABI1, ABI3BP, ABRACL, ACAA2, ACADVL, ACAP1, ACAT1, ACAT2, ACBD3, ACIN1, ACLY, ACO1, ACO2, ACOT7, ACP1, ACP2, ACTA2, ACTB, ACTC1, ACTG1, ACTL6A, ACTN1, ACTN4, ACTR1A, ACTR2, ACTR3, ACVR1, ACVR1B, ACY1, ACYP1, ADA, ADAM10, ADAM12, ADAM15, ADAM17, ADAM19, ADAM23, ADAM9, ADAMTS1, ADAMTS12, ADAMTS14, ADAMTS15, ADAMTS3, ADAMTS7, ADAMTSL1, ADAR, ADD1, ADD3, ADGRG6, ADH5, ADI1, ADISSP, ADK, ADM, ADPRS, ADRM1, ADSL, ADSS2, AFDN, AFG3L2, AFM, AFP, AGA, AGFG1, AGRN, AHCY, AHNAK, AHNAK2, AHSA1, AHSG, AIFM1, AIMP1, AIMP2, AIP, AK1, AK2, AK3, AKAP12, AKR1A1, AKR1B1, AKR1C3, AKR7A2, AKT1S1, ALAD, ALB, ALCAM, ALDH1A3, ALDH7A1, ALDH9A1, ALDOA, ALDOC, ALYREF, AMBP, AMDHD2, AMIGO2, AMPD2, ANG, ANGPTL2, ANGPTL4, ANOS1, ANP32A, ANP32B, ANP32E, ANTXR1, ANXA1, ANXA2, ANXA5, ANXA6, AOC3, AP1B1, AP1G1, AP1M1, AP2A1, AP2A2, AP2B1, AP2M1, AP2S1, AP3B1, AP3M1, AP3S1, APEH, APEX1, API5, APIP, APLP1, APLP2, APOC3, APOE, APOH, APOL2, APP, APPL1, APRT, ARCN1, ARF4, ARFGAP1, ARFGAP2, ARFGAP3, ARFIP1, ARHGAP1, ARHGAP18, ARHGDIA, ARHGDIB, ARHGEF7, ARL3, ARMC6, ARPC1A, ARPC1B, ARPC2, ARPC3, ARPC4, ARPC5, ARPC5L, ARPP19, ARSA, ARSB, ASAH1, ASAP2, ASF1A, ASNS, ASPH, ASPM, ATF6B, ATG16L1, ATIC, ATOX1, ATP2B4, ATP5F1A, ATP5F1B, ATP5F1D, ATP5IF1, ATP5PF, ATP6AP1, ATP6AP2, ATP6V1A, ATP6V1B2, ATP6V1C1, ATP6V1E1, ATP6V1F, ATP6V1G1, ATRN, ATXN2L, AXL, B2M, B3GALNT1, B3GAT3, B3GNT9, B4GALT1, B4GALT3, B4GAT1, BABAM1, BAG2, BAG3, BAG6, BAIAP2, BAMBI, BANF1, BASP1, BAX, BCAM, BCAP31, BCAT1, BCAT2, BCL2L1, BCL2L13, BDNF, BGN, BICD2, BID, BIN1, BKGD, BLMH, BLVRA, BLVRB, BMP1, BMP4, BMP6, BNC2, BNIP3L, BOC, BOLA2, BORCS5, BORCS6, BPNT1, BPNT2, BRCC3, BRK1, BSG, BTD, BTF3, BTF3L4, BUB3, BZW1, C11orf68, C12orf57, C19orf25, C1QBP, C1QTNF3, C1R, C1RL, C1S, C3, C4A, CA11, CAB39, CACNA2D1, CACNG6, CACYBP, CAD, CADM1, CADM4, CALD1, CALR, CALU, CAMK2D, CAMK2G, CAND1, CANT1, CANX, CAP1, CAP2, CAPN1, CAPN2, CAPNS1, CAPRIN1, CAPZA1, CAPZA2, CAPZB, CARD19, CARHSP1, CARM1, CARS1, CASK, CASP3, CAST, CAT, CAVIN1, CBFB, CBR1, CBX1, CBX3, CBX5, CC2D1B, CCAR1, CCAR2, CCBE1, CCDC124, CCDC25, CCDC50, CCDC80, CCL2, CCN1, CCN2, CCN3, CCS, CCT2, CCT3, CCT4, CCT5, CCT6A, CCT7, CCT8, CD109, CD151, CD276, CD2AP, CD320, CD44, CD55, CD58, CD59, CD81, CD9, CDC26, CDC37, CDC42, CDC42BPB, CDC5L, CDH10, CDH13, CDH2, CDH4, CDH6, CDKN1B, CDKN2AIP, CDKN2B, CDV3, CELSR1, CELSR2, CEMIP2, CEP170, CETN2, CFAP91, CFH, CFI, CFL1, CFL2, CGGBP1, CGREF1, CHI3L1, CHID1, CHORDC1, CHRDL1, CHST11, CHST12, CHST14, CHST3, CHURC1, CIAO1, CIAO2B, CIAPIN1, CIRBP, CKAP4, CLCC1, CLEC11A, CLEC3B, CLIC1, CLIC4, CLIP1, CLIP2, CLMP, CLN5, CLNS1A, CLSTN1, CLSTN2, CLSTN3, CLTA, CLTB, CLTC, CLU, CMBL, CMPK1, CNBP, CNDP2, CNN2, CNN3, CNOT12, CNPY2, CNRIP1, CNTNAP3, COL10A1, COL12A1, COL18A1, COL1A1, COL1A2, COL3A1, COL4A1, COL4A2, COL4A3, COL5A1, COL5A2, COL6A1, COL8A1, COLGALT1, COMMD3, COMMD6, COMT, COPA, COPB1, COPB2, COPE, COPG1, COPS2, COPS3, COPS4, COPS5, COPS6, COPS7A, COPS8, COPZ1, CORO1B, CORO1C, COTL1, COX16, COX5B, COX6B1, COX7A2, CPA4, CPD, CPE, CPNE1, CPOX, CPQ, CPSF6, CPZ, CREG1, CRIM1, CRIP2, CRK, CRKL, CRTAP, CRYZ, CRYZL1, CS, CSDE1, CSE1L, CSF1, CSNK2A1, CSPG4, CSRP1, CSRP2, CST1, CST3, CST4, CSTB, CSTF1, CSTF2, CTBS, CTNNA1, CTNNB1, CTNND1, CTPS1, CTSA, CTSB, CTSC, CTSD, CTSF, CTSH, CTSL, CTSO, CTSZ, CTTN, CUL4B, CUTA, CWF19L1, CXCL8, CYB5A, CYCS, CYRIB, CZIB, DAB2, DAG1, DAP, DARS1, DAZAP1, DBI, DBN1, DBNL, DCBLD1, DCBLD2, DCN, DCPS, DCTD, DCTN1, DCTN2, DCTN3, DCTN4, DCTN5, DCTN6, DCTPP1, DDAH1, DDAH2, DDB1, DDI2, DDOST, DDR1, DDT, DDX1, DDX17, DDX39A, DDX39B, DDX3X, DDX46, DDX5, DDX6, DENR, DERA, DES, DFFA, DGCR2, DHFR, DHFR2, DHX15, DHX9, DIABLO, DIAPH1, DKC1, DKK3, DLAT, DLD, DLG1, DLGAP4, DLST, DNAH8, DNAJA1, DNAJA2, DNAJB1, DNAJB11, DNAJB6, DNAJC10, DNAJC3, DNAJC8, DNAJC9, DNASE2, DNER, DNM1L, DNM2, DNMBP, DNPEP, DNPH1, DOHH, DPCD, DPP3, DPP7, DPP9, DPY30, DPYSL2, DPYSL3, DPYSL5, DR1, DRG1, DSC2, DSC3, DSG2, DSP, DSTN, DTD1, DUSP3, DUT, DYNC1H1, DYNC1I2, DYNC1LI2, DYNLL1, DYNLL2, DYNLRB1, DYNLT1, DYSF, ECE1, ECH1, ECHDC1, ECHS1, ECI1, ECM1, EDA2R, EDF1, EDIL3, EDN1, EEA1, EEF1A1, EEF1B2, EEF1D, EEF1E1, EEF1G, EEF2, EFEMP1, EFEMP2, EFHD2, EFNA1, EFNA4, EFNA5, EFNB2, EFTUD2, EGFR, EHD1, EHD2, EHD3, EIF1, EIF1AX, EIF2A, EIF2S1, EIF2S2, EIF2S3, EIF3A, EIF3B, EIF3C, EIF3D, EIF3E, EIF3F, EIF3G, EIF3H, EIF3I, EIF3J, EIF3K, EIF3L, EIF3M, EIF4A1, EIF4A2, EIF4A3, EIF4B, EIF4E, EIF4EBP1, EIF4G1, EIF4G3, EIF4H, EIF5, EIF5A, EIF6, EIPR1, ELAVL1, ELOB, ELOC, EMD, EML2, EML3, EML4, ENAH, ENDOD1, ENO1, ENO2, ENO3, ENOPH1, ENSA, ENY2, EPB41L2, EPB41L3, EPDR1, EPHA2, EPHA4, EPHA5, EPHB2, EPN1, EPRS1, EPS15L1, EPS8, EPS8L2, ERAP1, ERC1, ERH, ERO1A, ERP29, ERP44, ESD, ESYT1, ETF1, ETFA, ETFB, ETHE1, EWSR1, EXOSC4, EXT1, EXT2, EXTL2, EZR, F11R, F13A1, F13B, F2, F3, F5, FABP5, FAF1, FAF2, FAH, FAHD1, FAHD2A, FAM107B, FAM114A1, FAM20B, FAM20C, FAM3C, FAM50A, FAM53C, FAP, FARP1, FARSA, FAS, FASN, FAT1, FAT4, FAU, FBL, FBLIM1, FBLN1, FBN1, FBN2, FDPS, FDX1, FERMT2, FGFRL1, FGG, FH, FHL1, FHL2, FHL3, FHOD1, FIS1, FKBP10, FKBP14, FKBP1A, FKBP1B, FKBP2, FKBP3, FKBP4, FKBP7, FKBP9, FLII, FLNA, FLNB, FLNC, FLYWCH2, FMOD, FMR1, FN1, FNBP1L, FNTA, FNTB, FRAS1, FSCN1, FST, FSTL1, FSTL3, FTH1, FTL, FUBP1, FUBP3, FUCA1, FUCA2, FURIN, FUS, FXN, FXR1, FZD6, G3BP1, G3BP2, G6PD, GAA, GALM, GALNS, GALNT1, GALNT10, GALNT16, GALNT2, GALNT7, GAMT, GANAB, GAPDH, GARS1, GART, GAS6, GATD1, GBA1, GBE1, GBP1, GC, GCLM, GCSH, GDF6, GDI1, GDI2, GET3, GFPT1, GFRA1, GFUS, GGCT, GGH, GINM1, GIPC1, GIT1, GLA, GLB1, GLG1, GLO1, GLOD4, GLRX, GLRX3, GLRX5, GLS, GLUD1, GM2A, GMFB, GMPR2, GMPS, GNAI2, GNB1, GNB2, GNG12, GNPDA1, GNPDA2, GNPTG, GNS, GOLGA3, GOLGB1, GOLM1, GORASP2, GOSR1, GOSR2, GOT1, GOT2, GPC1, GPI, GPNMB, GPR180, GPS1, GPX1, GPX3, GRB2, GREM1, GRHPR, GRN, GRPEL1, GSKIP, GSN, GSPT1, GSR, GSS, GSTM2, GSTM3, GSTO1, GSTP1, GSTZ1, GTF2F1, GTF2I, GUK1, GUSB, GYG1, H1-2, H1-4, H1-5, H2AC21, H2BC26, H3-3A, H3-7, H3C1, H3C15, H4C1, HACD3, HADH, HAGH, HAPLN1, HARS1, HBA1, HBS1L, HDDC3, HDGF, HDGFL2, HDGFL3, HDHD2, HDLBP, HEBP1, HEBP2, HEG1, HEXA, HEXB, HGFAC, HGS, HHIP, HIBADH, HINT1, HINT2, HK1, HLA-A, HLA-B, HLA-C, HMCN1, HMGA1, HMGA2, HMGB1, HMGB2, HMGB3, HMGN2, HMGN4, HMOX1, HMOX2, HNRNPA0, HNRNPA1, HNRNPA2B1, HNRNPA3, HNRNPAB, HNRNPC, HNRNPD, HNRNPDL, HNRNPF, HNRNPH1, HNRNPH2, HNRNPH3, HNRNPK, HNRNPL, HNRNPM, HNRNPR, HNRNPU, HNRNPUL1, HNRNPUL2, HOOK3, HP1BP3, HPCAL1, HPRT1, HPX, HSBP1, HSP90AA1, HSP90AB1, HSP90B1, HSPA13, HSPA4, HSPA4L, HSPA5, HSPA8, HSPA9, HSPB1, HSPD1, HSPE1, HSPG2, HSPH1, HTRA1, HUWE1, HYI, HYOU1, HYPK, IAH1, IARS1, ICAM1, IDE, IDH1, IDH2, IDI1, IDS, IFI16, IFI35, IFIT1, IFT25, IGBP1, IGF2, IGF2BP2, IGF2R, IGFBP2, IGFBP3, IGFBP4, IGFBP5, IGFBP6, IGFBP7, IKBKG, IL1RAP, IL6, IL6ST, ILF2, ILF3, ILK, IMMT, IMPA1, IMPDH2, INHBA, INPP1, INPPL1, IPO5, IPO9, IQGAP1, IRF2BP2, IRF2BPL, IRGQ, ISG15, ISLR, IST1, ITFG1, ITGA2, ITGA3, ITGA5, ITGAV, ITGB1, ITGB5, ITGBL1, ITIH1, ITIH2, ITIH3, ITIH4, ITM2B, ITPA, ITPRID2, JAG1, JAM3, JMJD8, JPT1, JPT2, JUP, KANK2, KARS1, KCMF1, KHDRBS1, KHSRP, KIAA0319L, KIF2A, KIF5B, KIRREL1, KITLG, KLC1, KNG1, KPNA3, KPNA4, KPNA6, KPNB1, KRT1, KRT10, KRT14, KRT18, KRT2, KRT5, KRT6C, KRT77, KRT8, KRT80, KRT9, KTN1, KYAT1, KYAT3, L3HYPDH, LAMA4, LAMA5, LAMB1, LAMB2, LAMC1, LAMP1, LAMP2, LAMTOR1, LAMTOR2, LAMTOR3, LAMTOR5, LANCL1, LAP3, LARP7, LASP1, LAYN, LCMT1, LDHA, LDHB, LDLR, LDLRAD3, LEMD2, LGALS1, LGALS3, LGALS3BP, LGMN, LIF, LIMA1, LIMCH1, LIN7C, LMAN1, LMAN2, LMCD1, LMNA, LMNB1, LMNB2, LMO7, LMOD1, LOX, LOXL1, LOXL2, LPP, LRP1, LRP10, LRP11, LRP12, LRP6, LRPAP1, LRRC17, LRRC47, LRRC59, LRRFIP1, LRRFIP2, LSM1, LSM12, LSM2, LSM3, LSM4, LSM5, LSM6, LSM7, LSM8, LTA4H, LTBP1, LTBP2, LTBP3, LTBP4, LTF, LUC7L2, LUM, LUZP1, LXN, LYPLA1, LYPLA2, LZIC, MACF1, MACROH2A1, MAGED2, MAGOHB, MAMDC2, MAN1A1, MAN1B1, MAN2A1, MAN2B1, MAN2B2, MANBA, MANEAL, MANF, MANSC1, MAP1A, MAP1B, MAP1S, MAP2, MAP2K1, MAP2K2, MAP2K5, MAP3K5, MAP4, MAP7D1, MAPK1, MAPK14, MAPK1IP1L, MAPK3, MAPRE1, MAPRE3, MARCKS, MARCKSL1, MARS1, MAT2A, MAT2B, MATN2, MATN3, MATR3, MAVS, MBNL1, MBTPS1, MCFD2, MDH1, MDH2, MDK, ME1, MEGF6, MEGF8, MEGF9, MESD, MET, METRN, METRNL, MFAP2, MFGE8, MGAT1, MGAT2, MGAT4B, MGAT5, MGP, MIA, MIA3, MICA, MIEN1, MIF, MINPP1, MIX23, MMP11, MMP12, MMP14, MMP19, MMP2, MOB4, MOCS2, MOXD1, MPI, MPRIP, MPST, MRC2, MRI1, MRPL12, MRRF, MSLN, MSMP, MSN, MSRA, MSRB3, MT2A, MTAP, MTDH, MTHFD1, MTHFD2, MTPN, MVP, MXRA8, MYCBP, MYDGF, MYEF2, MYG1, MYH10, MYH9, MYL12A, MYL6, MYL9, MYLK, MYO1C, MYOF, NAB1, NACA, NAE1, NAGA, NAGK, NAGLU, NAMPT, NANS, NAP1L1, NAP1L4, NAPA, NARS1, NASP, NAXE, NBL1, NCBP3, NCK1, NCOA5, NCR3LG1, NDRG1, NDST1, NDUFAB1, NDUFS6, NDUFV2, NECAP1, NECAP2, NECTIN1, NECTIN2, NECTIN3, NEDD4L, NEDD8, NEGR1, NELFE, NENF, NEO1, NETO2, NEU1, NEXN, NF2, NFASC, NGF, NHERF1, NHERF2, NHLRC2, NHLRC3, NIBAN2, NID1, NID2, NIF3L1, NIPSNAP3A, NIT1, NIT2, NLGN1, NLGN2, NLN, NME1, NME2, NMI, NNMT, NONO, NOTCH2, NPC2, NPDC1, NPEPL1, NPEPPS, NPLOC4, NPM1, NQO1, NQO2, NRBP1, NRDC, NRG1, NRP1, NRP2, NRXN3, NSF, NSFL1C, NT5C, NT5C2, NT5DC1, NT5E, NTM, NTN4, NTNG1, NUCB1, NUCB2, NUCKS1, NUCLEOLIN, NUDC, NUDCD3, NUDT2, NUDT21, NUDT3, NUDT4, NUDT5, NUDT9, NUMA1, NUP37, NUP98, NUTF2, OAF, OCIAD1, OCRL, OGFR, OLA1, OLFML2A, OLFML3, OPTN, OS9, OSMR, OSTF1, OTUB1, OXCT1, OXSR1, P3H1, P3H3, P4HA1, P4HA2, P4HB, PA2G4, PABPC1, PABPC4, PABPN1, PACSIN2, PAFAH1B1, PAFAH1B2, PAFAH1B3, PAICS, PAK2, PALLD, PALM2AKAP2, PAM, PAPPA, PAPPA2, PARK7, PARVA, PAWR, PAXX, PBDC1, PCBD1, PCBD2, PCBP1, PCBP2, PCBP3, PCDH1, PCDH10, PCDH7, PCDH9, PCDHB10, PCDHB14, PCDHB16, PCDHB5, PCDHB8, PCDHGA11, PCDHGA7, PCDHGA9, PCDHGB1, PCDHGB7, PCDHGC3, PCDHGC5, PCMT1, PCNA, PCNP, PCOLCE2, PCSK1N, PDAP1, PDCD1LG2, PDCD5, PDCD6, PDCD6IP, PDE6D, PDGFB, PDGFC, PDGFD, PDGFRB, PDIA3, PDIA4, PDIA6, PDLIM1, PDLIM2, PDLIM4, PDLIM5, PDLIM7, PDXK, PDZD11, PEA15, PEBP1, PEG10, PEPD, PEX19, PFAS, PFDN1, PFDN2, PFDN4, PFDN5, PFDN6, PFKL, PFKP, PFN1, PFN2, PFN3, PGAM1, PGD, PGK1, PGLS, PGLYRP2, PGM1, PGM2, PGM2L1, PGM3, PGP, PHB1, PHF5A, PHGDH, PHPT1, PICALM, PIK3IP1, PIN1, PIN4, PIR, PITHD1, PITPNA, PITPNB, PITRM1, PKIA, PKM, PKN2, PLA2G15, PLA2R1, PLAA, PLAT, PLAU, PLAUR, PLBD2, PLD3, PLEC, PLEKHA5, PLG, PLIN3, PLOD1, PLOD2, PLOD3, PLPBP, PLS3, PLSCR3, PLTP, PLXNB1, PLXNB2, PMM2, PMPCB, PNMA2, PNP, PNPO, POFUT2, POFUT4, POLR2D, POLR2E, POLR2H, POMK, POSTN, PPA1, PPA2, PPIA, PPIB, PPIC, PPID, PPIE, PPIF, PPIH, PPIL1, PPIL3, PPM1A, PPM1F, PPM1G, PPP1CA, PPP1CB, PPP1CC, PPP1R10, PPP1R12A, PPP1R12C, PPP1R14B, PPP1R18, PPP1R7, PPP1R9B, PPP2CA, PPP2CB, PPP2R1A, PPP2R2A, PPP3CA, PPP4C, PPP5C, PPP6C, PPT1, PPWD1, PRCP, PRDX1, PRDX2, PRDX3, PRDX4, PRDX5, PRDX6, PREP, PREPL, PRKAR1A, PRKAR2A, PRKCSH, PRKDC, PRMT1, PRMT5, PRNP, PROCR, PROS1, PROX1, PRPF19, PRPF4, PRPF8, PRPS1, PRPSAP2, PRRC1, PRRT3, PRSS2, PRSS23, PSAP, PSAT1, PSMA1, PSMA2, PSMA3, PSMA4, PSMA5, PSMA6, PSMA7, PSMB1, PSMB10, PSMB2, PSMB3, PSMB4, PSMB5, PSMB6, PSMB7, PSMB8, PSMB9, PSMC1, PSMC2, PSMC3, PSMC4, PSMC5, PSMC6, PSMD1, PSMD10, PSMD11, PSMD12, PSMD13, PSMD14, PSMD2, PSMD3, PSMD4, PSMD5, PSMD6, PSMD7, PSMD8, PSMD9, PSME1, PSME2, PSME3, PSMF1, PSMG4, PSPC1, PSPH, PTBP1, PTGES3, PTGR1, PTGR2, PTK7, PTMA, PTMS, PTPA, PTPN1, PTPN11, PTPN23, PTPRB, PTPRF, PTPRG, PTPRJ, PTPRK, PTPRM, PTPRS, PTRHD1, PTX3, PUDP, PUF60, PURA, PVR, PXDN, PXN, PYGB, PYGL, PZP, QARS1, QDPR, QKI, QSOX1, QSOX2, RAB10, RAB11B, RAB11FIP1, RAB14, RAB1A, RAB1B, RAB2A, RAB5C, RAB6A, RAB6C, RAB7A, RABEP2, RABGGTB, RABIF, RAC1, RACK1, RAD23A, RAD23B, RAE1, RAI14, RALY, RAN, RANBP1, RANBP2, RANBP3, RANGAP1, RAP1B, RAP1GDS1, RAPH1, RARRES1, RARS1, RBBP4, RBBP7, RBBP9, RBCK1, RBKS, RBM12, RBM3, RBM8A, RBMX, RBP1, RBP4, RBX1, RCC1, RCC2, RCN1, RCN2, RDX, RECK, RECQL, RELN, RELT, REPS1, REXO2, RGMB, RHOA, RIDA, RILPL1, RMDN3, RNASE4, RNASET2, RNH1, RNPEP, RO60, ROBO1, ROR1, RP2, RPA1, RPA2, RPA3, RPE, RPIA, RPL10, RPL10A, RPL11, RPL12, RPL13, RPL13A, RPL14, RPL15, RPL17, RPL18, RPL18A, RPL19, RPL21, RPL22, RPL23, RPL23A, RPL24, RPL26, RPL27, RPL27A, RPL28, RPL29, RPL3, RPL30, RPL31, RPL32, RPL34, RPL35, RPL35A, RPL36, RPL37A, RPL38, RPL4, RPL5, RPL6, RPL7, RPL7A, RPL8, RPL9, RPLP0, RPLP1, RPLP2, RPN2, RPRD1B, RPS10, RPS11, RPS12, RPS13, RPS14, RPS15, RPS15A, RPS16, RPS17, RPS18, RPS19, RPS2, RPS20, RPS21, RPS23, RPS24, RPS25, RPS26, RPS27, RPS27A, RPS27L, RPS28, RPS29, RPS3, RPS3A, RPS4X, RPS5, RPS6, RPS7, RPS8, RPS9, RPSA, RRAS2, RRBP1, RRM2B, RSU1, RTCA, RTCB, RTN3, RTN4, RTRAF, RUFY1, RUVBL1, RUVBL2, RYBP, S100A10, S100A11, S100A12, S100A13, S100A16, S100A6, SAE1, SAFB, SARS1, SART1, SART3, SBDS, SCAMP1, SCFD1, SCG2, SCOC, SCRIB, SCRN1, SCRN2, SCRN3, SDC1, SDC2, SDC4, SDCBP, SDF2, SDF2L1, SDF4, SDHA, SEC13, SEC14L2, SEC16A, SEC22B, SEC23A, SEC23B, SEC23IP, SEC24C, SEC24D, SEC31A, SEC61B, SECTM1, SELENOF, SELENOM, SEMA3A, SEMA3B, SEMA3C, SEMA3D, SEMA4B, SEMA5A, SEMA6B, SEMA7A, SEPHS1, SEPTIN11, SEPTIN2, SEPTIN7, SEPTIN8, SEPTIN9, SERBP1, SERPINA10, SERPINA3, SERPINA5, SERPINA7, SERPINB1, SERPINB2, SERPINB6, SERPINB7, SERPINB8, SERPINC1, SERPIND1, SERPINE1, SERPINE2, SERPINF1, SERPINF2, SERPINH1, SERPINI1, SET, SETD7, SEZ6L2, SF1, SF3A1, SF3A3, SF3B1, SF3B2, SF3B3, SF3B4, SF3B5, SF3B6, SFPQ, SFRP1, SGCE, SGSH, SGTA, SH3BGRL, SH3BGRL3, SH3GL1, SH3GLB1, SH3GLB2, SH3KBP1, SHC1, SHISA5, SHMT2, SIAE, SIL1, SIRPA, SKIC8, SKP1, SLC16A3, SLC2A1, SLC38A10, SLC39A10, SLC3A2, SLC7A5, SLIT3, SLITRK5, SLTM, SMARCA5, SMNDC1, SMPD1, SMPDL3A, SMS, SNAPIN, SNCA, SND1, SNED1, SNRNP200, SNRNP70, SNRPA, SNRPA1, SNRPC, SNRPD1, SNRPD2, SNRPD3, SNRPE, SNRPF, SNRPG, SNTB2, SNU13, SNW1, SNX12, SNX18, SNX2, SNX27, SNX3, SNX5, SNX6, SOD1, SOD2, SOD3, SORBS2, SORBS3, SORD, SORT1, SP100, SPARC, SPART, SPOCK1, SPOCK3, SPP1, SPPL2A, SPRYD4, SPTAN1, SPTBN1, SQSTM1, SRA1, SRGN, SRI, SRM, SRP14, SRP68, SRP9, SRPRA, SRPX, SRPX2, SRRM2, SRRT, SRSF1, SRSF11, SRSF2, SRSF3, SRSF6, SRSF7, SRSF9, SRXN1, SSB, SSBP1, SSC5D, SSH1, SSRP1, ST13, ST6GAL2, STAM, STAMBP, STAT1, STAU1, STC1, STC2, STIP1, STK24, STK39, STMN1, STRAP, STRBP, STRN, STRN3, STX12, STX3, STX6, STX7, STX8, SUB1, SUGT1, SUMF1, SUMF2, SUMO1, SUMO2, SUMO3, SUPT4H1, SUPT5H, SUSD5, SVEP1, SVIL, SWAP70, SYAP1, SYNCRIP, SZRD1, TACO1, TAF15, TAGLN, TAGLN2, TALDO1, TARDBP, TARS1, TAX1BP3, TBC1D10B, TBCA, TBCB, TBCC, TBL1XR1, TCEA1, TCEAL3, TCERG1, TCN1, TCN2, TCP1, TERF2, TES, TF, TFG, TFPI, TFPI2, TFRC, TGFB1, TGFB2, TGFBI, TGFBR2, TGM2, TGOLN2, THBS1, THBS3, THBS4, THOP1, THRAP3, THSD4, THY1, TIAL1, TIGAR, TIMM10, TIMM13, TIMM8A, TIMM9, TIMP1, TIMP2, TIPRL, TJP1, TK2, TKFC, TKT, TLN1, TM9SF3, TMA7, TMED4, TMED7, TMED9, TMEM106B, TMEM132A, TMOD2, TMOD3, TMPO, TMSB10, TMSB4X, TNC, TNFAIP6, TNFRSF10B, TNFRSF10D, TNFRSF12A, TNFRSF1A, TNFRSF21, TNPO1, TOLLIP, TOM1, TOM1L2, TOMM70, TOR1AIP2, TOR1B, TP53BP1, TP53I3, TPD52L2, TPI1, TPM1, TPM2, TPM3, TPM4, TPP1, TPR, TPRKB, TPT1, TRA2B, TRAP1, TRHDE, TRIM25, TRIM28, TRIOBP, TRIP10, TRIP6, TRMT112, TSC22D1, TSC22D2, TSG101, TSKU, TSLIG3A, TSN, TSNAX, TSPAN14, TSPAN4, TTC1, TUBA1A, TUBA1B, TUBA1C, TUBA4A, TUBB, TUBB2A, TUBB2B, TUBB3, TUBB4B, TUBB6, TUFM, TWF1, TWF2, TWSG1, TXN, TXN2, TXNDC12, TXNDC15, TXNDC17, TXNDC5, TXNL1, TXNRD1, TXNRD2, U2AF2, UACA, UAP1, UBA1, UBA3, UBAP2L, UBE2A, UBE2B, UBE2D2, UBE2D3, UBE2G1, UBE2H, UBE2I, UBE2J1, UBE2K, UBE2L3, UBE2L6, UBE2M, UBE2N, UBE2R2, UBE2V1, UBE2V2, UBE2Z, UBFD1, UBL4A, UBL5, UBL7, UBLCP1, UBQLN1, UBQLN2, UBXN1, UBXN4, UBXN7, UCHL1, UCHL3, UCHL5, UFC1, UFD1, UFM1, UGDH, UGGT1, UGP2, ULBP2, UNC5B, UNC5C, UPF1, URM1, UROD, UROS, USO1, USP14, USP15, USP5, USP7, USP9X, UXS1, VAMP2, VAPA, VAPB, VARS1, VASN, VASP, VAT1, VAV2, VBP1, VCAM1, VCAN, VCL, VCP, VEGFA, VEGFC, VIM, VLDLR, VMO1, VNN1, VNN2, VPS25, VPS26A, VPS28, VPS29, VPS35, VPS37B, VSTM2L, VTA1, VTI1A, VTI1B, VTN, WARS1, WASF2, WASL, WDR1, WDR26, WDR37, WDR44, WDR77, WFS1, WNT5A, WNT5B, XPNPEP1, XPO1, XRCC1, XRCC5, XRCC6, XRN2, XTBD1, XYLT2, YAP1, YARS1, YBX1, YBX3, YIPF3, YKT6, YOD1, YWHAB, YWHAE, YWHAG, YWHAH, YWHAQ, YWHAZ, ZC3H4, ZFAND1, ZFPL1, ZNF207, ZNRD2, ZPR1, ZRANB2, ZYX
Column: mmc8.xlsx-Protein_quantification-Protein_gene_name
Caption: Supplementary Table 9Results of the secretome analysis of senescent cells after PRDX6 knock-down

Paper: PMC8688892 (part 2 of 2)
